Paper: PMC9754044
Source: Rummagene, which extracts columns of genes from supplementary tables. Genes are given as human symbols even where the study used another organism, and not in the table's order.

Column: TEMI_A_2152388_SM9108.docx-2-Cytokines
Caption: Supplemental Material  Click here for additional data file
Genes (5): IL10 IL2 IL4 IL5 IL6
